Source: Rummagene, which extracts columns of genes from supplementary tables. Genes are given as human symbols even where the study used another organism, and not in the table's order.

Genes (5): PRR16, MTNR1B, TCF7L2, GPC6, ADAMTS2
Column: 12864_2022_8897_MOESM1_ESM.docx-3-Unnamed_2; 12864_2022_8897_MOESM1_ESM.docx-4-Unnamed_2; 12864_2022_8897_MOESM1_ESM.docx-5-Unnamed_2; 12864_2022_Article_8897.nxml--LT-FH
Caption: 2, we incorporated eight independent causal variants with the following minor allele frequencies (MAFs): **1**  Additional file 1. Additional Analyses. Description of data: Results of additional simulations and real-data analyses

Paper: PMC9526325
